Gene lists read by software from the paper's tables and supplementary files (Rummagene). Names were converted to human gene symbols, whatever the organism studied; row order is not kept.

Genes (12): ACVR1C, BARX2, CDK2AP2, DNAJB11, FANCE, GNA12, PPP2R5A, RFC2, TM4SF19, TP63, TPRG1, TTYH3
Column: mmc3.xlsx-EDRGS_model-EDRGS_model

Paper: PMC11259699
